Gene lists read by software from the paper's tables and supplementary files (Rummagene). Names were converted to human gene symbols, whatever the organism studied; row order is not kept.

Genes (53): ACTA2 ARRDC4 B3GNT2 BLOC1S2 BRMS1L BTG2 CBLB CDKN1A CEBPD CENPE COIL DAAM1 DCP1B DDB2 DUSP14 E2F7 E2F8 EI24 FBXO22 GADD45A H1-4 H2BC14 H2BC15 H2BC3 H3C4 ID2 ITPKC ITPR1 LCE1E LRRFIP2 MDM2 PCDH8 PHLDA3 PLK3 PPM1D PRKAB1 PRKAB2 PTGER4 RAPGEF2 RBM12B RPS27L RRM2B SEL1L SEMG2 SERTAD1 SMAD5 TIGAR TM7SF3 TNFRSF17 TOPORS TP53I3 TRIAP1 TRIM22
Column: EM-60-122-s002.docx-0-Gene_Symbol
Caption: (FAM‐labeled, MGB probe/primer sets, Applied Biosystems, Burlington, ON, Canada) (list of assays in Supporting **I**)  Supplementary Table I. TaqMan Assay ID of 64 TGx‐DDI Biomarker Genes and qPCR Reference Genes Supplementary Table II. Location of Each TaqMan qPCR Assay in the 96‐Well Array Supplementary Figure 1. Layout of the custom 96‐well qPCR array. Duplicate assay indicates an alternate TaqMan assay for select biomarker genes. One of the two assays was chosen for the final analyses based on biomarker performance  Click here for additional data file

Genes (58): ACTA2 AEN ARRDC4 B3GNT2 BLOC1S2 BRMS1L BTG2 CBLB CDKN1A CEBPD CENPE COIL DAAM1 DCP1B DDB2 DUSP14 E2F7 E2F8 EI24 FBXO22 GADD45A GXYLT1 H1-4 H2BC14 H2BC15 H2BC3 H3C4 ID2 IKBIP ITPKC ITPR1 LCE1E LRRFIP2 MDM2 MEX3B NLRX1 PCDH8 PHLDA3 PLK3 PPM1D PRKAB1 PRKAB2 PTGER4 RAPGEF2 RBM12B RPS27L RRM2B SEL1L SEMG2 SERTAD1 SMAD5 TIGAR TM7SF3 TNFRSF17 TOPORS TP53I3 TRIAP1 TRIM22
Column: EM-60-122-s002.docx-1-Gene

Paper: PMC6588084
